Paper: PMC11012648
Source: Rummagene, which extracts columns of genes from supplementary tables. Genes are given as human symbols even where the study used another organism, and not in the table's order.

Column: ijms-25-04102.nxml-Table_1-CSC_Target
Genes (9): CXCR4 ALDH2 ALDH1A3 PROM1 ALDH3A1 ALDH1A1 CD44 CD55 SOX2
